Paper: PMC11831233 (part 16 of 20)
Gene lists read by software from the paper's tables and supplementary files (Rummagene). Names were converted to human gene symbols, whatever the organism studied; row order is not kept.

Column: NIHMS2052781-supplement-6.xlsx-22Rv1_Intron_2172_QI_genes-22Rv1_Intronic_QI_genes
Genes (2160): PLCH1, EMC7, DFFA, GPATCH8, CCNI, HEBP2, SCIN, PXMP4, DOCK8, SKAP2, CDK10, WDR1, MYDGF, SMARCC2, AP3B1, GAA, PLPP1, ABHD17C, CELF5, RNF14, OTUD4, DHX40, FAM171B, VMP1, ATP9A, RTN4, SMCO4, SNX3, NAA38, RMND1, FOXO6, NR2C1, TM2D3, SERHL2, BCAP31, RABGAP1L, COMMD7, ATM, PRKAA1, GABRB3, LONP1, TMEM223, HIBCH, RNASEH2B, REEP5, CLDN12, COG3, PRR11, ZNF592, LIMS1, FANCA, PPP2R2B, METTL5, TRAPPC11, SVIP, ELF4, TSLIG3C, NOP58, CD164, FNIP2, HSPA14, ZNF552, IL6ST, SDSL, PHLDB3, TTC27, ZNF791, NMU, INSIG1, SKP2, C5, MAPRE1, ZG16B, SLBP, RARG, RPS9, ASMTL, KPNA3, BCL11A, FADS1, IFT46, NIT2, VIL1, MAX, WNT10B, SNRPB, MAVS, COL14A1, DNASE1L1, URB1, PPP3CB, HACL1, RNF149, AP1S2, ZNF658, HPS3, TECPR2, PROCA1, HMGCL, CTDSP1, COG5, LMTK3, POLE, BRMS1, SPTBN4, GUSB, SELENOO, SIX4, SMARCB1, FBXW11, FAM110A, ZNF394, RPP38, COMMD1, ATPSCKMT, TMBIM4, SNX7, RAD54L, TMEM242, KDM5D, INO80E, PPP1R11, BRCA1, ATP8A1, TRMT2B, DAD1, ZNF200, ABCA7, KATNBL1, RNF167, BAIAP2L2, ZNF160, RUVBL2, RAP2A, ARMC1, HAUS2, ADIRF, RRAGD, TMEM33, IL17RE, MCM3, RAB11A, CHMP6, MAPK12, FUCA1, TICRR, LRTOMT, ZBTB45, WDR90, ZNF136, DDX59, CLDN4, MLXIP, BTD, ZNG1A, KIF15, PHYKPL, ABHD3, ST14, IFTAP, CHCHD10, HCFC2, PIP4P2, FAM20B, MZT1, CYCS, PPP4R1, LINS1, FAM114A1, CDK12, LPL, TUBGCP2, C12orf75, ENTPD7, RPF1, NHSL1, RSPH3, TERT, DCAKD, NSUN4, LRRC49, CDH17, ABCD3, ZKSCAN3, PMPCB, CREBRF, TBC1D31, RPL3, LIN7A, PPP2R1B, ACSL6, ARID2, GALNT11, EHF, WDR70, DHCR7, RDX, MPC2, LPCAT3, CEP128, ACSL1, NEURL1, STAMBP, RNF8, GOLPH3L, UFSP2, PFKM, BCL2L12, TMEM38B, MLXIPL, ECD, STRAP, COL27A1, KANK2, SPAG16, CCDC125, MBD2, BCL7C, INSR, LSM12, METTL23, NEMP1, FOXP2, COX7A2, SLC25A19, SAV1, YIF1B, RPL37A, IGBP1, CCDC47, CCDC59, REPS1, CC2D2A, AKTIP, EIF3F, OXR1, HSBP1L1, BRD10, SSBP4, TK2, IDH2, MAP3K1, ITGB3BP, ALG8, ACTB, NIF3L1, ATG5, IFT56, UPF1, CDKAL1, ZNF414, PHF3, MTRR, ST6GAL1, PPFIA3, NADK2, AZGP1, PHPT1, MITD1, TPM3, ANKRD42, FADS3, SEC11A, ATP5MG, SRRM3, DRAM2, E2F2, FRY, PDLIM5, RIF1, SPINK1, PDCD10, NECAP2, LRRCC1, SLC16A6, PSME4, ETFA, VCF1, ADK, SEC61A2, POLA2, RPN1, FBXL3, ENPP5, STARD4, NANS, POLD3, MMP24, SMARCA1, IFNAR2, MYO5C, UQCC5, ANAPC10, BTBD1, RPTOR, APOC1, CENPN, ZC3H15, LITAF, SLC39A8, LIAS, RAD51, DHRS7B, AGTRAP, TRMT11, SCMH1, TJP2, MAN2B2, STIM1, ZNF93, UBOX5, RNF43, ZNF277, SLC19A2, INPP5K, DHX37, NCOR1, POLD2, PIN4, OGFOD1, DUSP11, ZNF227, TOB2, EFTUD2, INAVA, ZNF813, SIDT2, SRFBP1, GTF3C6, MED29, KNSTRN, ARHGEF37, CERS6, OXNAD1, STARD3NL, HMGN3, ACAD9, SCFD2, SUCLA2, HAX1, PSAT1, PYGB, GFPT1, SLC30A6, ERMP1, HABP4, SLC38A7, MRPL52, HNF1A, KIAA0753, MRPS28, SURF4, CFAP97, STRN, MRPS26, TWIST1, RACGAP1, PIK3R4, GIPC1, RPS4Y1, COQ2, AP1AR, FRMD4A, RPL22, MPI, PLOD2, PARPBP, SORBS2, ARMC7, ZFY, RUSF1, IFT22, SLX4, EMC8, TOX4, LMBR1, RMDN1, ABCE1, ZWILCH, SAMHD1, RRAS2, SLC7A11, ZNF706, MRPL39, NELFA, PAX8, RRM2, RNF220, NCAPD3, TRNAU1AP, SLC39A11, STK4, PCSK7, STYX, KLHL23, NPEPPS, RPS6KA1, AP2B1, EIF3I, DIMT1, LETM2, RCBTB1, AASDH, CBX7, PRMT3, DAAM1, STEAP2, CCNYL1, CCDC25, ARL3, DICER1, DLST, CRLF3, TMEM120B, RPGRIP1L, CALCB, CMC2, RAB18, YAP1, CIT, SLC19A1, TLCD3A, AKT1, ARHGEF16, RPF2, ENPP1, ETHE1, AK3, SLC25A23, ALDH16A1, HDX, CRK, RIMS3, ZBTB2, SCLT1, LNX1, PGRMC2, HBP1, TACC2, FASTKD2, VPS11, CX3CL1, LMNB2, ZBTB7A, RPL14, SMC4, LRBA, SDC2, FAM76B, ARID3A, VOPP1, CKMT1B, KIAA0040, PRRG4, ADAT2, PTGES2, FKBP5, SLC25A27, MBLAC2, HDGFL2, PCK2, EME1, GEMIN8, BLTP3A, TSKU, PDXK, TAF11, CPAP, NUB1, RBCK1, AGPAT1, RTKN2, DPH7, ME1, B4GALT4, PPCDC, MTA3, NKAIN1, ARL13B, TM9SF3, ANKFY1, TIMM10B, ANXA5, PDIA5, SCUBE2, MRTFA, KNTC1, KDM6A, GIN1, ACOT2, GDAP2, XKR7, TMX4, RMDN3, WDR74, LDLRAD3, CCNY, CBR3, FHOD3, SMPD3, NME5, PUM3, CLEC16A, BRPF3, WDFY1, EML2, HMMR, NR2F2, RANGAP1, ODR4, TSPAN8, RAB11FIP2, ZNF680, WDR13, RAD23B, KIF16B, MAP2K2, DDIAS, VPS29, MAN2C1, ZNF557, TENT4A, BLVRA, ZBTB4, PLS3, BBIP1, MND1, KCNQ2, TALDO1, STK39, OBSCN, PPM1H, TRIM25, BLCAP, PPP2CB, COX14, SYTL1, NDUFS6, FXN, HOMER2, ATP5MC2, NPHP1, KLK2, DRC10, PRKAA2, SGCE, GLIS2, ZRANB1, COX20, ZBTB38, PSMB3, NCAPH, TAF1D, COX7A2L, SLC2A10, PLA2G6, DDX39A, RC3H2, AP1B1, SP3, CCAR1, TMEM164, ELF2, AKR7A2, MMD, STOM, KCTD20, TSC22D2, TMT1A, ATRX, XPO7, LDAF1, REL, CLTA, ABCB7, DERA, MRPS23, LYRM2, ARMC9, MAP3K21, RPL11, CNKSR2, DAZAP2, IFNGR1, SAXO6, NUDCD1, POLR3A, IGF2BP2, DESI1, STPG1, VPS37B, CMPK2, SNRNP35, RAB4A, PHF21B, NNT, CCDC167, LTBR, DCTD, STT3A, SLC2A13, ACO1, ARFGEF1, DNAJC6, VTI1A, MBOAT7, PAXIP1, SEC23A, CHID1, MBNL1, SF3B6, PEX7, MAP7D1, FKTN, EXOC4, GDI2, TRIM14, DEAF1, TMBIM1, STN1, SLC44A4, IMMT, KLHL12, TBC1D7, TFE3, MSH3, SLU7, FASN, TBCK, SSH1, ZNF385B, JMJD1C, CNTNAP3B, NFIC, TMEM231, EVC, RAPGEF5, N4BP2L2, FAM124A, RBM33, YIPF4, SNRNP48, LSM14A, TAF9, EPS15, PLD3, CREBL2, PPP1R21, MACROD1, RPGR, CDK1, PTPDC1, OTULIN, FARP2, CPT1A, SERTAD2, ZNF511, TTLL4, PCGF5, SLC25A43, CCPG1, TMEM178B, UBFD1, MATK, CARD10, SYNE1, TAPBPL, ALG6, FAM229B, TMCO4, BLZF1, HM13, TUSC3, D2HGDH, SMYD2, NDEL1, RABL3, BEND3, FANCD2, LRRC37A2, SLC16A1, SLC25A3, DDX46, METTL14, MIF4GD, LAMP2, ESRRA, IRAK1BP1, USP48, KLHL28, AGFG2, AGAP3, GNPDA2, PDK1, SLC27A1, RHBDD1, KRIT1, CLN6, RPS5, KIF18A, UQCC6, ALG5, COPE, MRPL13, ELP5, TPP1, WWP2, CISD1, RRP7A, TRAPPC6A, HAGHL, DEPDC1B, MVB12A, FBXW4, CAMK2D, NFIA, RAB27A, LYRM4, CCDC91, ERCC8, ZNF33B, COP1, CENPA, DTNBP1, SH3RF1, PPTC7, TNIP1, FUBP1, PCBD2, RNF135, CYB5D2, MROH1, PWWP2A, CDC6, SND1, MESD, PKN2, CDCA5, DHRS13, PGAP2, DHCR24, BRI3BP, SEC16A, DMAC1, EXOSC7, LMNB1, HOXC4, PAFAH2, EEA1, SARAF, ZNF525, NFXL1, MTERF2, KATNAL2, RAPH1, KIFBP, PSEN1, MCM9, RBPJ, DONSON, TMEM127, MITF, LIPA, NDUFS5, SPATS2, POLR2J, CDC26, ZFAND1, PLEKHA3, RASEF, PNPLA6, HUS1, XRCC1, AGAP1, TSFM, TMEM123, CPLX1, CFAP91, ZNF701, ATG2B, CARD8, AKT1S1, RSAD1, EPB41L5, DOP1A, DNAJC9, HHAT, NLGN1, SLC1A5, IFI27L1, POLR1D, BBS2, PISD, E4F1, METTL25B, RNF6, TAF4B, KIF11, FRK, P4HA1, MOCOS, MAST2, COPS6, CXorf38, ELOVL6, MMAB, UGT8, WBP4, CAND2, PLCXD1, ST6GALNAC6, POLQ, ASB9, CMTM8, PKIB, ARFIP1, SOX5, EMP2, TMEM14C, CPNE7, LRIF1, SEMA3C, CNIH1, RNF144B, NEIL3, ARHGAP26, SLC1A4, MPDZ, TMEM25, COPZ1, ZNF33A, PACSIN2, PPP2R5B, ANKIB1, PLOD1, STAM2, C5orf22, DHRS3, PCNX4, CAP1, ORAI2, SLC67A1, WDR43, GRIN2D, SLF1, METTL15, ANXA7, AREL1, ATP11C, GALM, PLBD2, TEFM, WDR31, SMUG1, GALNT7, ACTN1, OIP5, CDC16, LCORL, SDHA, COPB1, TANGO6, SNX14, TIPIN, ZDHHC17, PLPP3, TMEM219, MYO9A, SERGEF, PBX3, JAZF1, CNDP2, EIF2D, ADH5, RUFY2, DVL2, SLC38A4, TEP1, EDARADD, EMSY, MCM5, MAP2, MORC4, TTC33, PCOLCE2, OPA1, POLG, PTP4A2, HS1BP3, CENPE, SCAMP2, FKBP14, MOV10, DNAAF10, BLTP3B, ATF1, ZDHHC9, NXPH4, NFKB1, NPDC1, FN3KRP, CUL7, SAMM50, GNPNAT1, ZNF600, SDAD1, TMED3, ASAP2, ERP44, POMT2, MSMO1, RPRD1B, MUS81, RAB9A, ZSCAN25, EIF4G3, HMGCS1, ARHGEF9, COQ4, SEC23B, SPEN, DYNC2I2, MAP2K6, ORC3, TMEM263, HINT3, MCTS1, PDK4, TRIM62, TLE5, VDR, TNFRSF10D, PRORP, BZW2, MTF2, PGM2, HSD17B12, GTF3A, SLC35F2, FANCC, MARK1, CASP7, CAPS2, LRRC56, COX10, ZNF771, DCTN4, NUDCD2, GFM1, GPHN, UQCC3, SCAF8, MARF1, GTF2F1, ADAM22, ATCAY, AP1G1, STYK1, ATP13A2, CYSTM1, HK1, CLIP2, IGFBP2, PDE6D, BICDL2, PARP14, PPIP5K1, SIL1, ALDH3A2, SLC35D2, MPP3, IFNAR1, ANO6, SH3BGRL, FANCI, CTDSPL2, TIMELESS, RPLP0, THOC3, SSR1, SF1, RAB7A, PEX5, LAS1L, CAB39L, PHKA2, EXOSC8, NIPAL2, FAM3C, ARPC3, UXT, THRA, SMIM12, DHX8, RNF13, ZMAT1, RAB6A, PCYT1A, TMEM41B, NRXN1, MFSD6, CLASP2, THADA, POLD1, NGDN, MYO1C, NLN, SPC24, SLC27A2, SERP1, ORMDL1, AACS, PMEPA1, P4HB, PMM2, LMAN2, PKN3, HOXA3, RNF125, ANLN, PLD2, NECAP1, NCKIPSD, CCHCR1, MED31, COQ6, SHMT1, NELL2, CAPZA1, FBXO31, SERPINB1, GIT2, LIG1, TOX3, SLC25A16, FERMT1, CA12, JAKMIP2, PIK3R2, COX5A, TOMM20, CDC73, PSME3IP1, CHMP4C, EIF4ENIF1, MET, MTARC1, CLN5, ODF2, H6PD, CMTM4, METAP2, PERP, SPTLC2, IGF2BP3, RAD18, MCM6, MBTPS2, JPH3, EIF3K, LYSMD1, CYREN, PRKRIP1, PIGC, C14orf93, STXBP3, RFC5, DNMT3A, MRPS35, NOMO2, BACH1, AGAP4, UACA, MRPS18B, PDIK1L, BSPRY, IKBIP, WHR1, TNK2, ACACB, RIC1, GCAT, SATB2, SNTA1, LEMD2, CD47, AADAT, C1orf54, PEPD, CAAP1, PDLIM7, CUL9, CCNP, RNF126, SEC63, MAPK1, NAA15, ADAM17, RMND5B, TDP2, KDM5A, MFSD1, BCAM, SLC35A5, PLGRKT, SGSM2, ING4, HDAC6, ZRSR2, KIAA0319L, UNC93B1, ERVMER34-1, RNF139, KLHDC2, ERGIC2, RTN4IP1, ADD3, NPTXR, SAAL1, UBR3, PICALM, COMMD6, ST8SIA4, BRD9, TLCD3B, THAP4, LRRC1, TSPAN9, CTDSPL, KXD1, NCLN, GNAI3, NPHP3, HIVEP2, PLPP5, CCND1, LEPROTL1, CWC15, METAP1, RAMP1, RBM28, RAB5B, MSH6, OSTC, GINS4, AGO4, GOLPH3, LARP1, SLC30A7, ATPAF2, GALK2, APTX, PDK2, SUMO2, RFX1, ABCB8, UPRT, ITGA1, SLC44A1, UBTD2, SPSB3, STARD3, PLEKHG3, GNB5, ATXN10, RPL27, DHX32, NTAQ1, ERAP1, RABL2B, UTP20, SBF2, EEIG2, CLPP, GMDS, PMVK, PPM1B, ADAMTS13, LZTFL1, NDUFAF2, PMM1, EGLN1, RABL2A, VPS26C, MRPS5, ECT2, HK2, EFR3A, WIPI1, CDCA7, SIVA1, RHOBTB1, TENT2, PSD, TRIM35, MAPK13, AGPAT5, SREK1, BTBD2, TRAPPC6B, KIAA1143, ZNF180, PPA2, ASAH2B, AFF3, RPS24, TMEM144, MED21, TRAF3IP2, BNIP3L, FOXRED1, DEPDC4, VPS33B, HERPUD2, RBM10, GGT7, B3GAT3, GARIN5A, RPS20, CTNNAL1, LRRC8B, ZNF48, COG6, PGAP6, ASPHD1, UBAP2, GCH1, CPSF4, RPL27A, ABRAXAS1, STAU1, VCL, TAF1, ZC2HC1A, RAP1B, NOXA1, MEST, PPP1R15B, PHC1, CTCF, CENPP, ZC3H7A, CHRNA2, KDELR1, MRPL3, RTN2, NEK4, BCORL1, MAML3, ZFHX2, FER, KIF23, TYSND1, OPA3, ABRACL, UGP2, CTSZ, MXI1, TC2N, ZW10, PCSK4, C2CD5, L3MBTL2, PDZD7, MTHFD1, MAP7, SP4, MRPL18, ETFRF1, PTAR1, PRKACB, TRAPPC2, EIF6, GCC2, CFAP119, CALU, DTL, PLXNA2, TOP6BL, MGST2, PSMD7, NELFB, GLTP, NQO2, RHOBTB3, SYMPK, PRKG1, RCN1, ARRB2, RIBC2, ZSWIM8, NDUFA10, CASKIN1, MAML1, DIAPH3, RBBP7, RARS1, CSNK1G2, CEBPZOS, SLC30A9, UPF3B, IFT74, MOSPD1, ABI1, TSPAN15, STXBP4, CEP43, VAMP8, MCFD2, ZFYVE26, CACNA2D1, SNW1, RNF185, BET1, C1orf50, MYO6, CD151, CPSF1, DDX3X, PTDSS2, AKR1C3, TCF25, TBC1D4, B4GALT1, METAP1D, MTREX, SIAH1, SWI5, OGFOD3, NUPR1, NIPAL1, CAMK4, VPS39, SLC22A3, SIK2, SESTD1, RBM4, OTUB1, FAM234A, WEE1, SLC26A2, TMBIM6, PLEKHA4, GNG12, RPA2, ARG2, MCUB, MMAA, HMGA2, KDM4C, SLC35H1, C9orf40, STK35, ZGRF1, ALPL, ZNF678, CYB5B, MGME1, SLC16A2, MAPT, PALB2, LIN54, ZNF248, KIF21A, ZNF500, TTLL12, SLC35G1, CLNS1A, MAP2K1, ENTPD4, PSMB7, UBAC2, CAND1, GINS3, PGK1, DALRD3, CLK3, SECISBP2, HMGN1, EGLN3, DPH6, MCCC2, CHDH, SGMS2, STK17A, DSN1, MAPRE2, STRADB, CDYL2, NEK2, SNX24, RNPS1, TTK, CYP2R1, TASP1, CALCOCO2, SUPT7L, DNAAF5, GDAP1, NPHP4, KHDC1, PTRH2, SPTBN1, VAV2, UBE2H, EXOC6, TTF2, TPM1, ASB7, FIRRM, FANCM, RASIP1, WIPF2, CFDP1, BAHD1, CAP2, RABEPK, YARS2, GLS, TSEN15, GALNT18, DLGAP5, ACTN4, RABGAP1, WDR45B, MYL6B, SCFD1, ARL6, DNAJC17, MLLT6, SMPDL3B, WDFY3, CLDN11, ADAT1, MAP3K20, NT5DC1, UTP14A, DPY30, SETD7, TYK2, RRM1, UBE2S, DRG1, ANO5, TPP2, MIER2, TFPT, PRR16, TBC1D10B, MED4, PAIP2B, POR, TXLNG, PITRM1, FHIP2A, AKR1C1, TMEM230, TMEM59, PPARA, FBXW7, LRRC8A, MED23, PIR, ECE1, PUS1, ITPR3, GPR37, FUCA2, TMEM50A, CLCN5, MTMR6, ALG14, PDHX, SRA1, PCBD1, TRIP13, PPIL1, DEPDC1, MSH2, SIRT2, MGA, DOCK1, UAP1, CRIM1, MRPS27, CENPH, OSTM1, ARL1, BICD2, ATP7A, LTBP4, THAP6, CHP1, BET1L, NR1H3, SEC13, BAG2, ALKBH3, SHANK3, PGAM1, COBLL1, GMEB1, ANXA11, NFKBIZ, CDK14, TEAD4, NUP35, LYPLAL1, MYLIP, GATA6, RNF20, RPL31, RNF34, NCOA7, USP25, PCGF2, TAX1BP1, TSC22D3, PPP6R3, GTF2H5, ALPK1, BICRAL, DCAF7, ITPK1, NDUFB9, SPATA2L, HPS4, PLOD3, MACROH2A1, PPIB, USP28, HPRT1, PAAF1, PGM1, SC5D, KIAA1958, WDR41, RBL2, NSL1, ATP5PB, LARP1B, TMPRSS4, FAM221A, IRF2, TADA2A, SMAD1, ARL5A, TMEM39B, PAICS, MVP, SPOUT1, TXNDC9, FBXO36, GET1, FLYWCH2, MED30, PHYHIPL, PLEKHG2, SDHD, VPS41, SUDS3, RAD17, MDFIC, GLS2, SPATA33, GATA3, TAF12, GNPTG, WIPF3, KCTD9, PLEKHG6, EPHX2, FAM13A, CCNDBP1, ELOVL5, ZBTB40, NDUFB7, ORC1, VSIG10, PTS, SAMD14, NAA40, MAP3K13, ENOSF1, ARRDC2, CEP76, RPS6KA5, KCNH6, CDH2, PHLDB1, TRIM41, ZNG1E, GDE1, NUP37, NUP155, CASP9, CCDC97, TRAP1, SLC35E3, MLF2, ANAPC1, SLFN11, SLC12A9, SLC25A24, TCHP, KRAS, NPAT, AKNA, PTPN18, SERPINB6, KEAP1, RAB33B, RPS29, ARID5B, HSF2, PCIF1, SORBS1, NUDT6, AIFM1, PDCL, TTC19, RAB11FIP3, SLC39A1, SNF8, POLR2F, SRP54, FIGNL1, NUAK2, ZNF865, ARIH1, CCDC57, ARSJ, ZNF827, PRCP, PSMB5, BCAS2, CSTPP1, SREBF1, CLIC4, PARP16, RPA3, NIBAN1, DCPS, SNAPC5, KRT8, MAPK6, CDC40, SPTLC1, TRAM2, HIPK3, SMC2, FPGS, DYNC2LI1, PSMG4, FKBP3, GINM1, RBM4B, TRMT1, KANK3, HIBADH, DOCK5, NDUFC1, SKIC3, SMARCD2, DIAPH2, TTC39A, COMMD10, SELENOI, AK4, CUL4A, ARFGEF2, ELP4, GGT1, DNAJC16, SGO2, TAPT1, SBNO2, TNKS2, RFC3, CBX4, GPR160, NAA30, CD55, PRKCD, SMC5, AEBP2, TEX2, MDGA2, DNAJC1, LACTB, MFSD11, SNX19, SHTN1, PHF8, DCTN6, BCAT1, SGK2, METTL21A, ZNF710, ENO1, NOSIP, FAM120B, NDUFB6, CSTF2, TMEM106B, PLCB1, MCPH1, BAD, ATAD2B, LRRFIP1, TNNT1, MRPL34, DDHD1, DYNC2I1, OXCT1, NADSYN1, VPS13C, RPL23A, MRPS12, CDCA2, LARP7, EPS8, TMEM187, RNF10, MZF1, LMTK1, OCLN, C6orf132, GRB7, EEF2K, TYRO3, ARHGEF12, FLRT3, ACADS, CDC37, ANAPC16, ME3, CD320, ATIC, OVOL2, PI4K2B, USP40, DARS2, ATE1, NASP, EIF4EBP1, AUH, BRCC3, UXS1, IDI1, RNF4, DCAF16, TMOD3, POC1B, WASF1, SLC16A10, ZNF507, MAGI3, CTPS1, FAM234B, RIPOR1, TPRA1, RERG, SEC24A, FAM149B1, FARP1, TBC1D23, TMEM161B, SYP, SIRAL1, SLC4A2, PNKD, PSPC1, ERBB2, POC1A, SOAT1, PIN1, GTPBP8, BCL10, PTPRF, ATF2, A1CF, SLC9A6, PDSS1, AXIN1, RNF2, USP20, GPR135, GTSE1, HINT1, MAP1LC3A, FAM168B, VPS4B, TNRC18, PCLO, GLYATL1, PRDX4, APIP, VRK2, FNBP1L, CBR4, POGLUT3, TMEM45A, PPAT, AMFR, CCDC88A, MPHOSPH6, ESD, ITPA, EIF1AY, EXO1, RIMKLA, TTC39B, FKBP8, CAT, DNAJC13, HEXB, CXADR, ACBD6, TNFSF15, STAP2, HSD17B4, SLC37A3, SPCS2, EIF3CL, ELAPOR2, TTC17, ATAD5, ATP6V1D, WSB2, ZNF786, MAP3K10, PLEKHA5, MOB3B, SNAPC1, RALY, ICA1L, NUP88, HAUS8, SMG1, RUFY1, TMEM87B, PPFIA1, PTGR1, SLC6A15, MTMR2, FDPS, TRIM3, EIF3L, CA11, WDR76, CCDC6, ZNF765, MPZL1, PIEZO1, TXNRD1, SOD2, SLC6A9, TRPM4, ZFYVE19, HSPBP1, FUBP3, PLEKHA8, CARS1, NSMCE4A, ASF1B, KREMEN1, COX7C, TMTC3, LDLR, RMI2, PYGL, CASD1, FKRP, RAB17, CPLANE1, SNUPN, TMEM69, RICTOR, FBXO33, C1GALT1, FGF11, RIPK2, CCNB1IP1, DBT, USP36, FGF13, ATAD1, ELAVL1, DPY19L4, TBC1D12, HEBP1, SMPD4, PHKB, SH3BGRL2, C19orf47, KDM3A, KIAA2013, TIPE1, TLE6, ATP1B1, FLOT1, NDUFS4, SLC7A5, NUP188, CANT1, WDR19, DEK, MTR, CPOX, KCNMA1, BLTP1, RAB8B, EIF2A, IQSEC2, TMPRSS2, NREP, F3, KCNQ4, FBXO16, PC, IL1R1, RASAL2, ENTREP2, SKIC8, TMEM243, PPP1R13L, BNIP3, REXO2, SLC25A40, SLC38A6, HADH, ZNF76, PDIA6, CREB3L2, FAM156A, LTAP1, ZC3H4, IPPK, CCNB2, PRR5, KRT19, PPP1CC, UBE2R2, CDC23, AQR, COQ7, EDEM2, PARK7, NET1, NFYB, OSGEPL1, VAV1, CHMP1A, TMEM209, PREPL, AHCYL2, MISO1, ZNF672, ARSK, NRCAM, GLYR1, TMEM165, STXBP1, AOX1, TRIM65, ATP5PD, WASL, MOB1A, IPO9, ALG10, SEPTIN11, MAGT1, DNAJC22, RCL1, HGD, SNTB1, TMED5, LRR1, FAM161A, CARHSP1, PSMC2, SLC38A1, AGBL5, NLRP1, FBXO17, CHLSN, CFC1, ARFGAP3, DGCR2, OSCP1, NUBPL, CCDC180, MANEAL, SLC10A7, LNPK, SLC47A1, EFCAB11, TPGS1, PIGU, ADAM10, GPC4, IAH1, LNPEP, RASA1, SCD, TLE2, VPS45, AAAS, RPS3, PHB2, TAOK3, SLC38A10, TIMM9, WRNIP1, KCNK1, MTFR1, AGTPBP1, PCDH17, FTO, CADPS2, SMAD9, ELMOD2, MAL2, DLD, PACRGL, RAB21, SLC11A2, UBE2D2, SLC25A45, RTN3, WWC2, GNPTAB, DTNB, PDIA4, GABPB2, SDHAF3, SPINT2, NCSTN, STARD10, EMB, NT5C3A, TRIM37, AVEN, LRRC42, DNAJC18, PRKCI, IL17RD, TNIK, PBLD, AAR2, STX17, RAB28, ANKRD50, ZUP1, SUMF2, NOP53, PTPN3, GCLC, N4BP2, PFKFB4, OARD1, CD2AP, ZNF681, ALDH1A1, CD63, GAS2, UNC13B, PKD1, LAMTOR2, SFI1, HIP1R, HCN2, FAT1, DHRSX, MTMR4, TFRC, MGST1, HEATR3, ETFB, PRSS23, ZRANB3, CALCOCO1, MASTL, OCIAD1, DNAAF3, BAZ2B, NCOR2, CCDC92, ZBTB10, OSTF1, AHNAK, RDH11, CEP83, KTN1, CASZ1, CRADD, UBE2J1, HSP90B1, PABPC1L, AURKB, DCUN1D5, NOA1, ARPC1B, XPA, ARHGAP18, CLTB, CYP20A1, ERI3, LPAR3, DDC, FAR2, PNPLA8, KATNAL1, SUB1, MARCHF8, ZNG1B, FBXW9, PPP2R3B, CHMP4B, STK24, TRRAP, MTIF3, REST, FITM2, PALS1, CREB3L4, TECPR1, EBNA1BP2, ITCH, RCAN2, ZNF837, GCFC2, ACP3, ATL1, RAP1GAP, KATNA1, NSA2, PEX11A, SLC49A4, TOGARAM1, CDC45, DHX15, CEP55, AK2, PECR, NAT10, DNPEP, XRRA1, TM9SF4, ABHD14B, C9orf152, LRRC40, PTPRB, HSD17B11, CHMP2A, ATP5PF, SCAPER, HECA, FNDC3A

Column: NIHMS2052781-supplement-6.xlsx-22Rv1_1429_QII_genes-22Rv1_Intronic_QII_genes
Genes (1420): ALDH7A1, PGLS, PHB1, EHMT1, TRAF3, UFC1, TPRKB, ADIPOR1, WDR82, SLC25A10, RPA1, GNB1, GRHL2, ZNF496, BRIX1, DFFB, MEIOC, YIPF1, EP300, SLC39A10, NTHL1, COG4, DHFR2, GCN1, TDRD3, CCDC174, CDK8, CEP63, QTRT2, TTI2, WWTR1, PARVB, FMR1, TSR1, RBPMS2, SEC11C, SPA17, KPNA1, ZNF692, MBP, WDR75, RILPL1, TNFRSF10B, SNRPF, HARS1, MAST4, CIAO2A, GID4, GMPS, CLASP1, CDC123, IMMP2L, NSMCE2, FAR1, TTC13, BSN, GSN, RBM19, ATP6V1E1, MYL6, SEC22A, LAMTOR1, UTP25, RHBDD3, DELE1, TTC5, ATP5F1C, GPATCH2L, ZNF844, CTIF, SLC25A46, RNF130, SPIRE2, MRPL47, SPATC1L, SNX1, CAPRIN1, ZNF226, C2orf69, STRN4, MADD, DOHH, SPTBN2, GTF3C4, ZFHX4, COPA, C2orf72, CMTM7, RNF216, FARS2, PIAS2, C11orf58, ATP5MJ, ZDHHC11, POFUT1, TET3, FLRT2, DNAJC19, ZMYND11, ETAA1, TMEM39A, YAE1, SMARCAL1, CMSS1, HACD2, CEP85, RUMY3, MLF1, TWSG1, EIF4G2, ESF1, INPP4B, ATP5F1B, RRM2B, EPS15L1, NCOA4, EPN1, GYG1, GPRIN1, ZMPSTE24, PPP1R13B, ZNF85, MAPK9, RAB29, LYRM1, DCP1A, BAIAP2, SDE2, ZNF747, MAU2, PTPN1, TUBB6, GPI, COQ9, ABHD2, CEP95, CBLN2, ARHGAP6, ZFYVE27, LAT2, DENND4B, NCEH1, SDF2, ZNF3, LMBR1L, SCYL2, UFD1, ATP6V0E1, ZFAND6, OGA, TMEM41A, TFEB, CBLL1, ELOA, ZBTB25, WDR81, ACSF3, CEP68, FBXW8, ATP5MC1, NDUFAF8, ZSCAN2, RPSA, PFDN1, SRCAP, TFAM, C6orf52, SLC45A4, ZFR, PDE4B, KPNA4, CD99, MRM1, WWP1, JADE2, USP7, ERLIN1, RFC4, IFT27, FUNDC1, CCT7, SCAP, COX15, BDH1, SMYD3, KIAA1328, SART3, FBXO42, ADNP2, CCDC30, DECR1, FOXJ2, CTNNB1, GFOD1, USP37, NAP1L1, PSMG3, NDUFA1, ZFP14, UNK, TRIP11, ZYG11B, FLNB, SPC25, CCDC157, HPS5, CFAP20, ACADM, PCMTD2, COPS3, GXYLT1, RIC8A, PLCB4, SLC7A6OS, MARVELD2, TRMT13, ZNF782, PSKH1, ZNRF1, ACP6, GRK3, ZNF91, COX19, CTU1, KANSL2, EMC1, PRCC, PPOX, PRKRA, CNTN4, STARD7, ERC1, SPATA18, APLP2, COIL, PPP1R8, FAM162A, ZNF354A, SMAD6, CDCA3, CCNG2, PRKACA, TPRN, DCBLD1, KIF9, TCF4, ISG20, GPR137, TMEM267, PSAP, TFAP2A, LGALS4, ITPKC, C5orf15, PRDM10, DDX19A, ACVR2B, OGFR, POLR1B, CES2, POLR1A, COPS2, PARL, BRI3, PCBP2, CDK7, MSL2, ARHGAP44, CNKSR1, BICRA, MED14, ZNF682, PRKCA, CEP20, ZNF263, SLC12A4, DCUN1D1, PYGO1, SNAPC4, NCK1, LRRC61, HPN, DNTTIP1, LANCL1, TTC1, ZNF616, CCP110, NOMO1, SFXN5, SPAST, EIF3B, ENSA, BBC3, TMEM94, ABL2, LARP4, UQCRH, PRPF31, ALS2, CSGALNACT2, HYKK, C16orf46, DCTN5, WDR20, CCT3, NELFCD, NOMO3, DEGS1, ATP6V1C1, INCENP, RUMY1, ANTXR1, NDFIP2, NT5C2, TATDN3, LCOR, TOR1AIP1, AEN, TXNL4A, RFX3, ERI2, PPFIBP1, TXLNA, DLG3, WWC3, MXD1, PSMB2, GCNT1, U2SURP, FAIM, CHKA, UBXN2A, UBE2B, PPP2R3A, INPP5F, GAREM2, KIF14, QSOX2, EWSR1, PRMT9, NOL4L, UBE2I, ATP6V1H, SLIRP, ZNF644, TLN1, RNF19A, TRAPPC8, CNTROB, APBB1, RGS12, PPP3CA, NDUFAF6, AHDC1, RYK, CDCP1, TCEAL3, PILRB, PROSER2, SESN2, SHARPIN, GYS1, STIP1, NUFIP1, DIP2C, MCM4, NLK, RUMY4, P4HTM, P3H4, NBN, SRRM2, CARF, EXPH5, YIPF2, SNRK, ELP1, TRMT44, MAP3K5, COG2, MRPL33, TOMM70, PXN, VPS13B, TTC21B, TIMM23, SH3BP4, UFL1, CPNE8, SEC22C, LRRFIP2, UBE2E2, HERC3, ELMOD1, ARL8A, TBC1D5, PDE6B, CPEB4, ZNF717, IL13RA1, DENND5B, PI4KB, COPG1, GCSH, GNPAT, PSMD3, IGF2R, RPP30, HSPA9, STK38, IDE, SOCS6, RECQL, YTHDC2, MRPL1, SEPTIN1, SPIRE1, PACS2, GTPBP6, EPHX4, TAB2, NIPSNAP1, DEDD, GPR107, MEGF9, ARRB1, PIP5K1C, METTL9, SCCPDH, ETV4, MAPK8, SMIM11, COX6C, EP400, ZNF615, CBX1, ZER1, PDE3B, SLC27A5, PTGFR, NEDD4L, AGO1, ANGPTL4, AGAP6, RAP1A, SRC, SNAP29, EIF2B1, PRUNE1, ARHGEF26, ANKRD13B, CHD1L, MAOA, GPN1, MED24, RNF215, SCRN1, MYRIP, LRP8, SP110, APP, CACUL1, MRPS18C, IFT43, TMEM175, DLGAP3, NUP153, GAN, DLGAP4, ZNF596, ATP5F1A, TFB2M, NACC2, LRRC20, HGS, GLIPR2, PPARGC1B, ANKRD52, USP38, EIF2B5, SAMD11, BAG1, GFOD2, GUCY1A2, FOXK2, LRRC47, PAPSS1, HERC4, SYAP1, RAI14, EPHA3, PMPCA, PODXL2, SH3BP5L, HDDC2, ARPC2, RBSN, BTAF1, LANCL2, ATP6V1B2, LAMB3, DYNC1LI2, MTMR12, TIAL1, RALA, MLH1, SUCLG2, HNRNPAB, ZFX, RPS27L, RPL7L1, PDIA3, SNX10, SLC6A6, TRIM59, NPNT, STK10, DLG1, CDC37L1, TSPAN4, DDX54, LARS2, PIP4K2C, NARS1, ARHGEF1, TIMM8A, PDE9A, MAPKAPK2, PIGN, TIMMDC1, TBC1D1, POMZP3, SDHB, ZNF322, CYB5A, ATP1B3, PYROXD1, FAM114A2, CRTC1, C1QBP, ITSN2, TTC7B, RBM5, LUZP2, SCYL1, MIPEP, CHST12, MIDN, USP33, ATP6AP2, PPP1R2, YBEY, RPS6KC1, RUBCN, PDCD6, SIRT1, THOC5, FAM169A, TSC22D4, STT3B, INTS15, MALSU1, ZNF446, TMEM44, PAIP2, E2F6, SORL1, MOV10L1, XPO6, EXD2, DCAF4, FMO5, MYBBP1A, FBLN1, ASAP1, CUTC, MED17, KRR1, TRIP4, PBK, SLC1A3, WBP11, PUS3, FN1, ABCD4, BAG4, POLI, NUDC, NUP133, MTFMT, PRICKLE2, MTOR, WWOX, SUGP2, BCAR1, DIDO1, TMEM184B, PRDM15, ERCC6L, XPNPEP3, PSMD11, CKS2, CGGBP1, YLPM1, NFS1, RHOF, PPT1, TMEM64, MMP16, HEATR5B, ZSCAN30, PSTPIP2, TNFRSF19, YRDC, HOXB3, SETD4, FIGN, MELTF, TEX10, LTBP3, ARHGEF11, SLC12A8, SCP2, RWDD4, EIF2B3, RING1, PRKAB2, BTRC, SLC71A1, MTMR14, FYCO1, MRPS31, SUN1, C1orf56, ERGIC3, PHAF1, GSE1, NFX1, PRKAG1, ZNF143, KPNB1, MRPL20, UNG, PHF20, DDX23, BICD1, PTGES3, TRDMT1, CEMIP2, LCP1, GTF2H3, ARF1, PEMT, CD9, UBQLN4, KARS1, SLC30A5, MFAP1, PTPN4, ZNF75D, EPB41L4B, NOC2L, MRNIP, CORO1C, HDAC3, APPBP2, COL5A2, MICALL2, SEC61A1, MIGA2, FOXJ3, SH3GL1, PTK2, MTERF3, PRKAR1A, HDAC8, NCS1, COMT, ERICH1, RNF40, TRMT6, RPL30, ZZEF1, C1D, CCDC12, CRKL, ZNF114, GOLT1A, RAB3D, HADHA, PPP2R5D, MCM8, AAGAB, STX1A, FANCL, AKAP8, ZNF766, ZFP62, ARL8B, TIGAR, ARHGAP33, ZNF561, RAB11FIP1, SELENOT, TMEFF2, ANXA6, C1orf116, PSMA3, CDK4, JKAMP, NFU1, ERCC3, TMEM117, CCNF, SKP1, NDUFAF7, FASTKD4, DLAT, RBBP5, GON4L, NMNAT1, CEP97, VAV3, SBDS, TSTD2, FAM185A, USP42, ECSIT, HS6ST1, SMURF1, BAZ1B, TRMU, MTPN, ALG13, ESPL1, PGBD5, RAB1A, CAD, YIPF5, GTPBP3, ZNF234, PLK3, SAE1, MPRIP, PRKCSH, SFMBT1, PPP2R1A, ZNF675, RREB1, ZNF233, PTN, MDN1, KLHDC4, ARHGAP12, OSBPL2, JMJD6, SRCIN1, ZNG1F, MTM1, MKKS, NOL3, ASPSCR1, H3-3A, CDIP1, KMT2D, NAP1L4, RCOR3, SEC31B, UBE2G1, GPR137B, ARHGEF3, MFSD8, POMT1, MAP3K4, ARHGAP29, NRBP1, PEX13, FAM117B, SLC35E2B, GBE1, FOXN3, ALKBH8, ZNF107, BSDC1, DOK6, CAMSAP2, RRN3, EIF4E3, GSK3B, GPSM1, ZNF83, RMND5A, MRPS25, ENOX1, SMIM14, PALM, BPNT1, GTF3C2, DAGLA, RIT1, BACE1, GUF1, CPNE3, NRBF2, ZNF773, RAC1, TNC, NLRX1, PPIH, NRP1, SNAP23, ODC1, TRNT1, MIS12, COLGALT1, THRAP3, PSMA4, EPS8L2, TRAPPC3, GPR63, DYRK1B, HDLBP, RPS19, MYO10, TNRC6B, EIF1AX, TENM2, ALPK3, MAP4K5, AP1S1, TSC1, MYPOP, METTL16, MAPKAP1, KPNA6, PURA, CC2D1A, C1orf52, KIF5C, NELFE, SRSF4, HEATR6, SYNCRIP, ZNF775, ALG3, UBE2D1, LSM6, NMRK1, CNEP1R1, TVP23B, ABHD8, TTYH2, MC1R, GSS, USP10, XPNPEP1, FOXK1, DOC2A, RAB3GAP1, TDG, ZNF202, ANKRD18A, MAPKAPK3, LYN, SGPL1, SLC25A38, NBR1, IWS1, WDR89, CRY2, CASP6, RBM25, JPH1, UBE2Q2, NACC1, FBXO22, ADGRA3, ARCN1, UNC45A, MRPL37, WDR73, LRP12, GABRA1, RSL1D1, TRAF2, NSMCE1, ZFP30, ELK1, TEN1, ZBTB43, ENC1, SEC14L1, CERS2, SNRPA1, PLEKHO1, AHRR, MAP4K2, PPP6C, SS18L2, SETDB2, ARPC5, KLK15, PAIP1, SF3B3, MICAL3, KDM4B, CEP164, GDPD1, CPSF7, PRPF40B, ELL, CBY1, PHLPP1, PBX1, SUMF1, SERPINI1, ZNF276, TMEM237, TMEM268, TMEM245, DHX57, CRTC3, VARS1, HMGB1, RNF121, ACTR10, PCNP, KIF1C, P3H1, STXBP5L, MOB1B, ZNF708, SNRPG, ZNF251, MRS2, PLXNB2, TRIM23, GPC2, NAMPT, RFT1, OTUD5, PHAX, SLC4A7, PPHLN1, GTF2IRD1, LEF1, ZNF714, UBE4B, BECN1, EBPL, TDP1, MAP4K4, SPRYD7, FAM120C, CTDP1, NUP160, NT5M, ZNF549, MEX3C, IFT122, RAD51C, PFDN4, PRR12, TENT4B, ZCCHC4, TRIT1, CHTF8, CDC42SE1, GPRC5C, NKTR, SLC23A2, ZNF253, EPB41, LAMC1, PTPRS, IER3IP1, MOSMO, MAGED1, PREP, ZNF623, NDUFS3, FAM120AOS, TMEM179, ELMOD3, IST1, TMCC3, RIC8B, ACBD4, SMCHD1, BLTP2, LYRM7, B4GALNT1, ENTREP3, CAMTA1, STX6, SF3A3, DRC8, AASDHPPT, MRPL24, UBE2N, ETV6, ZMAT5, RNF144A, TCEA3, POLR3F, PIAS3, CTBP2, FCHO1, PPP4R3A, SPG7, AP1M1, DUSP16, CAPN15, RASSF3, DIPK2A, SCAF4, DSE, MRPL27, CNOT12, IGHMBP2, SLC22A5, RNF123, CIAO3, EGFR, KDM3B, COX17, STK3, ZBTB1, DZIP3, LRRC41, VPS72, B4GALT2, GALNT1, EFNA5, FBXL20, PLXNB1, HSF1, TMEM145, QRICH2, RAB3C, ANK1, TJAP1, TSC2, GLCCI1, NAV1, GNAQ, DKC1, KRABD5, DDX56, SRPK1, TAF13, SZT2, KCTD1, MRPS21, LUZP1, TARS2, FAM220A, NDFIP1, ZNF329, FAM110B, MARCHF2, MPPE1, DDX24, DGKE, ZNF670, GID8, PITPNA, SYT17, PCGF3, LEO1, HEXD, DYNC1H1, RSRC1, COPB2, CCDC32, ABL1, RAB8A, RNF41, DHX36, SLC39A6, QDPR, COQ10B, GNA13, FBXL19, DYRK4, SRSF9, SACS, GPR180, FAM222A, ACAT1, NFRKB, ZNF142, KDM5C, ZNF512B, LACTB2, PRRX2, FGD1, TCEA2, PIGX, BTBD10, PASK, UTP18, CCDC7, DUSP4, ECI2, POLR3E, DDX27, SUFU, ERRFI1, LOXL2, GNL2, GALNT2, PRKAB1, KMT5B, TCTN3, SART1, CCDC43, NR1D2, BIRC5, ADAP2, E2F5, CHAMP1, SSH2, TOPBP1, STX8, MPHOSPH9, PWWP2B, MORF4L2, MBOAT2, PFKFB2, TMEM9, CREG1, ACADL, RALGAPA1, FERMT3, DUSP14, TERF2IP, SLC12A7, SLF2, SMARCD3, NOL8, TRIM16, ACOT8, BTG3, PRDX6, SUPV3L1, RAB9B, SRP68, PTPRG, ACVR2A, KCTD21, NDUFB3, UBE2D4, SMKR1, XXYLT1, TMEM216, NUMBL, ASH2L, GGA3, KIF3C, BRD1, PLEC, CCNT2, EDC3, CUL2, THRB, HTRA1, VTA1, HADHB, RTF2, SMTN, USP12, CAPZB, HMG20A, C21orf58, CIZ1, MARK3, MSL1, MDM4, SLC15A4, SREK1IP1, BRD8, SLC26A11, SAMTOR, GBA2, ANK3, NDRG3, EAPP, VCPIP1, TBCA, TRIQK, KCNMB4, TP53INP1, NGLY1, GTF3C3, GRM8, HAUS6, MRPL15, ZKSCAN8, NETO2, POLR3B, EHD4, EIF2S1, RFXAP, RNF138, CPT1C, SLC37A1, MCCC1, DMTN, CASP2, BFAR, SSR2, UTP23, IMPA1, FECH, GPATCH2, ABRAXAS2, KRTCAP3, CNN3, FBXW2, ZNF16, ACTR6, IGF1, DDB1, ARHGAP39, MTERF4, SH3KBP1, PML, UBE2E3, INTS14, ZBTB11, FKBP10, EZR, ELP3, MTNAP1, FBXL17, CCDC66, NUTF2, POC5, ZMIZ2, ZNF800, MATR3, PGAP1, ERBB3, XPC, MYO9B, CREB1, YWHAZ, MARCHF5, TOP1, GSDMB, MRTFB, PARD6G, ATXN7, DTWD1, ANKRD13D, SMAD7, HYLS1, USP54, HDIP1, ZNF850, ARPC1A, PPIA, TSEN54, PAK1, DDX42, NABP2, ZNF787, DUSP12, R3HCC1, WDR25, ZNF789, TCF7L2, TRAPPC13, ZNF195, TNFRSF1A, LCMT1, ZNF101, UBP1, NPM1, NPC1, TBC1D24, BUD23, ROBO1, RIDA, VRK1, NR2F1, DNM1L, KLC2, MOB3A, NUP42, ANXA4, METTL6, SEL1L3, PLAGL2, INO80, ST3GAL3, FCF1, PDE8A, E2F3, FAM91A1, EIF4E2, GBA1, SCAF1, APBB3, OLA1, SPDEF, ACTR2, C6orf136, NEK7, BPGM, METTL13, CRTAP, RGS11, MME, PCNX1, ARHGEF2, RBM27, PLAA, CCDC117, SRSF10, LRP1, ETF1, PRPF39, IP6K1, SESN3, SMG7, SAMD4B, TOM1, TAMM41, THAP12, RTCA, TTI1, FAM135A, JARID2, PPP1R12A, NIPA2, MYLK, TOP3B, SMN1, RBM18, ERBIN, ZNF667, RB1, CMTR1, TMEM68, SOCS7, MRM2, AGPS, VBP1, SH3GLB1, PLSCR1, FRMD6, MTBP, FGD4, NSUN2, CABP4, PDCD4, CSNK1G3, SFPQ, IQGAP3, CMAS, CAMLG, GPATCH1, MED9, THUMPD3, EPHX1, NBAS, SAP30BP, TMA7, ALKBH5, PAK1IP1, EIF3C, DEXI, GRTP1, ZMIZ1, SMOC1, RNF115, SNAP47, NIT1, MECP2, NSUN6, YWHAQ, PTPRA, FGFR1, ACAP3, SRPK2, UBE2V2, ATF6, PKN1, TERF1, PSMD1, UBE3B, ZNF627, ST7, CREM, CLUH, DDB2, CNOT7, FARSB, RUMY2, GTF3C5, CHST10, ZNF736, PWP1, ZNF440, NAPA, WDR4, CCDC85C, GAB2, MON1A, ATL2, CMC1, BMP1, IPMK, BMPR1A, STMN3, FHOD1, AHCTF1, PCCA
